Source: Rummagene, which extracts columns of genes from supplementary tables. Genes are given as human symbols even where the study used another organism, and not in the table's order.

Genes (7): FCER2 IL10 IL10RB IL13 IL18 IL4 IL6
Column: genes-15-01105.nxml-Table_1-Gene

Paper: PMC11353610
